Gene lists read by software from the paper's tables and supplementary files (Rummagene). Names were converted to human gene symbols, whatever the organism studied; row order is not kept.

Genes (8): CCL4, CCR5, CXCR2, IFNA2, IL19, IL1RN, IL36B, IL9
Column: MI2013-684237.nxml--Genes
Caption: of inflammatory conditions. For example, expression levels of both CCL4 chemokine and its receptor CCR**5**  Validation of PCR array data by individual qPCR assays for the selected set of genesAdvanced liver inflammation (score ≥ 3)/mild/no liverinflammation (score < 3)CCL4CCR5IFNA2IL19IL1F8Advanced steatosis (score ≥ 3)/mild/no steatosis (score < 3 )IL8RBNASH/no NASH‡IL1RNIL9

Genes (19): AIMP1, C5, CCL1, CCL21, CCL3, CCL4, CCR3, CCR5, CCR9, CXCL12, CXCL8, CXCR2, IFNA2, IL19, IL1RN, IL36B, IL38, IL5, IL9
Column: MI2013-684237.nxml--Gene

Genes (5): CCL21, CCR5, GPT, IL1RN, RENBP
Column: MI2013-684237.nxml--Group

Genes (87): ABCF1, AIMP1, B2M, BCL6, C3, C4A, C5, CARD18, CCL1, CCL11, CCL13, CCL15, CCL16, CCL17, CCL18, CCL19, CCL2, CCL20, CCL21, CCL23, CCL24, CCL25, CCL26, CCL3, CCL4, CCL5, CCL7, CCL8, CCR1, CCR2, CCR3, CCR4, CCR5, CCR6, CCR7, CCR8, CCR9, CD40LG, CEBPB, CRP, CX3CR1, CXCL1, CXCL10, CXCL11, CXCL12, CXCL13, CXCL14, CXCL2, CXCL3, CXCL5, CXCL6, CXCL8, CXCL9, CXCR1, GAPDH, HPRT1, IFNA2, IL10, IL10RA, IL10RB, IL13, IL13RA1, IL17C, IL1A, IL1B, IL1R1, IL1RN, IL22, IL36A, IL36B, IL36G, IL36RN, IL37, IL38, IL5, IL5RA, IL9, IL9R, LTA, LTB, LTB4R, MIF, RPL13A, SPP1, TNF, TOLLIP, XCR1
Column: 684237.f1.docx-0-Gene_ID
Caption: Supplementary Materials contains following Tables and Figure:Supplementary Table 1: Inflammatory cytokines and receptor encoding genes profiled for their expression levels in fundic gastric samples of 20 obese subjects.Supplementary Table 2: Primer sequences used in validation study.Supplementary Figure 1: A substantial overlap in genes with significant differential expression (P ≤ 0.05) and genes with significant correlation (P ≤ 0.05) to the same histological characteristics of NAFLD  Click here for additional data file

Genes (57): ABCF1, B2M, BCL6, C3, C4A, C5, CARD18, CCL1, CCL11, CCL13, CCL15, CCL16, CCL17, CCL18, CCL19, CCL2, CCL20, CCL21, CCL23, CCL24, CCL25, CCL26, CCL3, CCL4, CCL5, CCL7, CCL8, CCR1, CCR2, CCR3, CCR4, CCR5, CCR6, CCR7, CCR8, CCR9, CEBPB, CRP, CX3CR1, CXCL1, CXCL10, CXCL11, CXCL12, CXCL13, CXCL14, CXCL2, CXCL3, CXCL5, CXCL6, CXCL9, CXCR1, GAPDH, HPRT1, LTB4R, RPL13A, TOLLIP, XCR1
Column: 684237.f1.docx-0-Gene_ID_1

Genes (7): CCL4, CCR5, CXCR2, IFNA2, IL19, IL36B, IL9
Column: 684237.f1.docx-1-Gene_Name

Paper: PMC3626032
